Paper: PMC7498605
Gene lists read by software from the paper's tables and supplementary files (Rummagene). Names were converted to human gene symbols, whatever the organism studied; row order is not kept.

Column: 41598_2020_Article_72151.nxml--Group
Caption: in the C group than the F group. The number of clusters/kg BW was **2**  Reproductive performances in terms of clusters, eggs and paralarvae of O. vulgaris females fed with fish (FG, Fish group) and crustacean (CG, Crustacean group)NumberTotalFGF2F3F4MeanCGC2C3C4
Genes (6): F3, C3, CTSG, F2, C4A, C2
